Source: Rummagene, which extracts columns of genes from supplementary tables. Genes are given as human symbols even where the study used another organism, and not in the table's order.

Genes (15): ACTA2 ACTC1 ADRA1A ADRA1B ADRA2C ADRB1 ADRB2 ATP2A2 CCN2 CDH2 COL1A1 GUSB ITPR1 POSTN VCAM1
Column: fphar-16-1534989.nxml-TABLE_1-Target

Paper: PMC12137325
